Source: Rummagene, which extracts columns of genes from supplementary tables. Genes are given as human symbols even where the study used another organism, and not in the table's order.

Genes (10): GHR FGF1 EGFR CD68 IGFBP1 IGFBP3 ATF3 IGF1R FGFR4 GAPDH
Column: NIHMS1859705-supplement-3.xlsx-Sheet1-Table_S4_Primers_used_for_quantitative_real_time_PCR
Caption: **Table S2**

Paper: PMC9825120
